Paper: PMC6868758 (part 3 of 3)
Source: Rummagene, which extracts columns of genes from supplementary tables. Genes are given as human symbols even where the study used another organism, and not in the table's order.

Column: 12859_2019_3140_MOESM4_ESM.xlsx-Prostate_microarray_FDR_0_05-Genes
Genes (1913): AADAT, AAK1, AATF, ABCA1, ABCC1, ABCC4, ABCE1, ABCG2, ABHD12, ABHD2, ABI2, ABRACL, ABT1, ACACA, ACACB, ACAD8, ACBD3, ACBD5, ACER3, ACLY, ACOX2, ACOX3, ACP1, ACP3, ACP6, ACSF2, ACSL5, ACSM1, ACSM3, ACSS1, ACSS3, ACTA2, ACTG2, ACVR2B, ACY1, ADAM9, ADAMTS5, ADAP2, ADD3, ADGRF1, ADGRG6, ADGRL2, ADHFE1, ADIRF, ADNP2, ADPGK, ADPRHL1, ADRA1A, ADRB2, ADSL, ADSS2, AFAP1L2, AGBL5, AGFG1, AGR2, AGR3, AGTPBP1, AHCY, AHNAK2, AHSA1, AIFM1, AIG1, AIMP2, AJUBA, AKAP1, AKT1, ALCAM, ALDH18A1, ALDH1A3, ALDH3A2, ALDH3B2, ALDH6A1, ALG14, ALG3, ALG6, ALG8, AMACR, AMBP, AMD1, AMY1A, AMY2A, AMY2B, ANAPC5, ANGPT1, ANGPTL1, ANK3, ANKLE2, ANKRD10, ANKRD30A, ANKRD37, ANO4, ANP32E, ANPEP, ANTXR1, ANTXR2, ANXA2, ANXA6, AOC3, AOX1, AP1AR, AP1G2, AP3D1, APBB1, APCDD1, APLF, APMAP, APOBEC3C, APOBEC3G, APOC1, ARCN1, ARFGAP3, ARFGEF3, ARFIP2, ARHGAP18, ARHGAP32, ARHGDIA, ARHGEF26, ARHGEF38, ARID1A, ARID5B, ARK2C, ARL4D, ARL5B, ARMCX1, ARMCX3, ARMCX4, ARPC3, ARSJ, ARV1, AS3MT, ASB2, ASB3, ASCL2, ASNS, ASPN, ATL2, ATOSA, ATOX1, ATP11A, ATP11B, ATP1A2, ATP1B1, ATP2B1, ATP2B4, ATP2C1, ATP5F1B, ATP6V1B2, ATP7B, ATP8A1, ATP8A2, ATR, ATRNL1, ATXN2L, AUTS2, AZIN1, B2M, BACE2, BAIAP2L1, BAMBI, BAZ2A, BBX, BCAM, BCCIP, BCHE, BCL11A, BCL2L1, BCL9, BCOR, BDH1, BDH2, BECN1, BEX1, BGN, BICD1, BIK, BIRC5, BLNK, BLTP2, BMP5, BMPR1B, BPHL, BRD3, BRD9, BRWD3, BSG, BTBD3, BTF3L4, BUB3, BUD31, BYSL, BZW2, C12orf75, C15orf40, C18orf32, C1QBP, C1QTNF9B, C1orf54, C4A, C6orf62, C7, C9orf152, C9orf85, CAB39, CAB39L, CACNA1D, CACNA2D1, CADM1, CALD1, CALR, CAMK1, CAMK2B, CAMKK2, CANT1, CANX, CARD16, CASD1, CATSPER2, CAV1, CAV2, CAVIN1, CAVIN3, CBR3, CBR4, CBS, CBX3, CBX4, CCDC125, CCDC136, CCDC154, CCDC159, CCDC186, CCDC47, CCDC50, CCDC6, CCDC60, CCDC68, CCDC80, CCDC82, CCDC88C, CCND2, CCNG1, CCNG2, CCSER1, CCSER2, CCT2, CCT3, CCT5, CCT7, CCZ1, CD151, CD177, CD200, CD24, CD2AP, CD40, CD68, CDC14A, CDC42EP3, CDC42SE1, CDC42SE2, CDC50B, CDCA4, CDH10, CDH11, CDK19, CDK5, CDK7, CDS1, CELF1, CEMIP2, CENPN, CEP126, CEP83, CERS2, CERS4, CES1, CFAP97, CFD, CFL2, CGNL1, CHD9, CHKA, CHML, CHMP4C, CHN1, CHN2, CHRDL1, CHRM3, CHST10, CHST9, CIAO2A, CIB1, CILK1, CKS2, CLCN3, CLDN3, CLDN7, CLDN8, CLIC6, CLIP3, CLIP4, CLPP, CLTA, CLTC, CLU, CLVS2, CNDP2, CNKSR2, CNKSR3, CNN1, CNN2, CNOT1, CNOT11, CNPY2, CNRIP1, CNTN1, CNTRL, COA4, COASY, COG3, COL12A1, COL14A1, COL28A1, COL4A6, COL6A1, COL6A2, COL9A1, COL9A2, COLEC12, COPA, COPB1, COPB2, COPG1, COPS6, CORO1B, COX16, COX5A, COX7A1, COXFA4L3, CPA6, CPD, CPLX3, CPNE4, CPQ, CRABP2, CRACR2B, CRAT, CRCP, CREB3L1, CREB3L4, CRISP3, CRISPLD1, CRISPLD2, CRK, CRLS1, CRYAB, CRYBA2, CSE1L, CSGALNACT1, CSNK2A1, CSRP1, CST2, CSTA, CTF1, CTTNBP2, CTTNBP2NL, CUL4A, CUTA, CWC15, CXADR, CXCL10, CXCL12, CXCL13, CXCL14, CXXC5, CYB5A, CYBRD1, CYFIP2, CYP2J2, CYP3A5, CYP4B1, CYSRT1, CYTH2, CYTH3, DAB2, DAD1, DAP, DAPK1, DAPL1, DAZAP1, DBT, DBX1, DCAF12, DCAF17, DCAF7, DCAF8, DCBLD1, DCN, DCTD, DCTN5, DCUN1D1, DDAH1, DDOST, DDT, DDX18, DDX21, DDX31, DDX46, DDX56, DECR1, DEFB109B, DENND11, DENND2B, DES, DGKH, DGLUCY, DHX32, DIAPH1, DIO2, DKK3, DLG1, DLX1, DNAAF2, DNAH5, DNAJA1, DNAJB4, DNAJC1, DNAJC10, DNAJC14, DNAJC19, DNAJC2, DNAJC21, DNAJC7, DNASE2B, DNMBP, DNPH1, DOCK4, DOK4, DOP1B, DPP3, DPT, DPY19L3, DPYSL3, DRC11, DRC8, DSC2, DSC3, DST, DTX3L, DUOX1, DUOXA1, DZIP1, E2F5, EBF2, ECPAS, EDA2R, EDEM3, EDIL3, EDNRB, EDRF1, EEF1B2, EEF1E1, EEF2, EFCAB7, EFEMP1, EFR3A, EFS, EIF1AD, EIF2A, EIF2AK1, EIF2AK2, EIF2AK4, EIF2B3, EIF2S2, EIF3A, EIF3B, EIF3I, EIF3J, EIF3M, EIF4A2, EIF4E3, EIF4G1, EIF4G3, EIF5B, ELL3, ELOVL5, ELOVL7, ELP2, EMB, EML4, ENAH, ENC1, ENO1, ENOPH1, ENPP1, ENPP3, ENPP5, ENTPD3, ENTPD5, ENTPD6, ENTREP1, EOGT, EPAS1, EPB41L3, EPCAM, EPHA3, ERAL1, ERBB3, ERG, ERGIC3, ESRP1, ESRP2, ETFA, ETS2, EVA1C, EVC2, EVL, EXOC5, EXOC6, EYA4, EZH2, F10, F2R, F5, FABP5, FADS2, FAF1, FAM117B, FAM162A, FAM162B, FAM184A, FAM221A, FAM222B, FAM234B, FAM3B, FAM50A, FAM53C, FAM90A18, FAM90A8, FAM91A1, FARP1, FARSB, FAS, FASN, FASTKD3, FAT2, FAT4, FBLN1, FBP1, FBXO25, FBXO32, FBXW5, FERMT1, FERMT2, FGF10, FGFR1, FGFR2, FGFRL1, FH, FHL1, FICD, FILIP1, FITM2, FKBP4, FLNA, FLNC, FLRT3, FMNL2, FMNL3, FMO2, FMOD, FNBP1L, FNIP2, FOLH1, FOXRED2, FRK, FSCN2, FTSJ3, FUCA2, FUT5, FYRD1, FZD4, FZD7, G3BP1, GABRE, GADD45G, GAL, GALNT1, GALNT3, GALNT7, GANAB, GART, GATA3, GATA6, GATAD2A, GBP2, GCC2, GCNT1, GCNT2, GCOM1, GDE1, GDF15, GDI2, GDPD1, GFM1, GFPT1, GGCT, GGT1, GID8, GJA1, GJB1, GLB1L2, GLCCI1, GLI3, GLO1, GLYATL1, GMDS, GMFG, GNAI2, GNAL, GNAO1, GNB2, GNL3, GNPNAT1, GOLGA2, GOLGA3, GOLGA4, GOLGA5, GOLM1, GOLPH3, GPATCH2, GPHRA, GPHRB, GPNMB, GPR160, GPRASP1, GPSM2, GPX3, GPX7, GRHL2, GRIN3A, GRINA, GRK2, GSE1, GSK3A, GSPT1, GSTM1, GSTM2, GSTM3, GSTM4, GSTM5, GSTP1, GTF2I, GTF3C1, GTF3C6, GUCY1A1, GUF1, GULP1, GUSB, H2AC18, H2BC12, H2BC26, H4C11, H4C12, H4C14, H4C4, H4C5, HACD2, HADHB, HAT1, HDAC1, HDHD2, HDHD5, HDIP1, HEATR1, HEATR5A, HEATR5B, HEBP2, HECTD1, HECTD4, HEPH, HERC3, HERC4, HEXA, HEY2, HEYL, HFE, HHAT, HIBADH, HID1, HIP1, HIPK2, HIVEP1, HLA-A, HLA-DMB, HLCS, HLTF, HMG20B, HMGCLL1, HMGN5, HMGXB4, HMOX2, HNF1B, HNRNPA1, HNRNPK, HOXB13, HOXC6, HOXD10, HOXD11, HPF1, HPGDS, HPN, HRAS, HS2ST1, HS3ST3B1, HSD17B11, HSD17B13, HSF1, HSPA13, HSPA4L, HSPB8, HSPE1, HSPG2, HTRA2, HYOU1, HYPK, IAH1, IARS1, ICA1, ID3, ID4, IER3, IER3IP1, IFNAR1, IFNGR2, IFRD1, IFT74, IGF1, IGF2, IGF2R, IKBKB, IL13RA1, IL20RA, IL33, IL3RA, IL6ST, ILF2, IMP4, IMPA1, IMPDH2, INHBA, INO80C, INTS10, INTS12, INTS13, INTS15, INTS6L, IP6K2, IPO7, IQGAP2, ITGA2, ITGA5, ITGAV, ITGB3, ITGB6, ITGBL1, ITM2C, ITPA, ITPR2, JAZF1, JTB, JUP, KANK2, KANSL3, KATNAL1, KCNAB1, KCNG3, KCNH8, KCNJ14, KCTD3, KCTD9, KDELR2, KDM5B, KDM6A, KDM7A, KHDRBS3, KIAA0319L, KIAA1210, KIF16B, KIF21A, KIF5B, KIF5C, KITLG, KLF6, KLF8, KLHL23, KLK2, KLK4, KMT5B, KNOP1, KPNB1, KRI1, KRT13, KRT14, KRT15, KRT17, KRT23, KRT5, KRT6C, KRT8, L3MBTL4, LAMB3, LAMP2, LAMTOR5, LAP3, LARP1, LARP1B, LARS1, LAYN, LBH, LCA5, LCLAT1, LCORL, LDB3, LDHA, LDHB, LEF1, LEO1, LETM1, LETMD1, LGALS3BP, LGALS8, LGR6, LIG3, LIG4, LIPA, LIPH, LMAN1, LMAN1L, LMAN2, LMBR1, LMNA, LMNB1, LMOD1, LPCAT3, LRATD2, LRBA, LRCH2, LRIF1, LRIG1, LRP12, LRP2BP, LRPPRC, LRRC59, LRRC7, LRRC8B, LRRIQ1, LRRN1, LSAMP, LSR, LTA4H, LTAP1, LTBP1, LTBP4, LTBR, LUZP2, LYPLA1, LYSET, MAB21L2, MACIR, MACROH2A1, MAEA, MAGED1, MAGI2, MAL2, MAML2, MAML3, MAN2B1, MAOA, MAOB, MAP2, MAP2K1, MAP2K2, MAP2K6, MAP4K3, MAP4K4, MAP7, MAP9, MAPK6, MAPK9, MAPKAPK3, MARK2, MARVELD2, MASP1, MATN2, MATR3, MB, MBNL2, MBOAT2, MCC, MCCC2, MCF2L, MCTP2, MCUR1, MEIS1, MEIS2, MEMO1, MET, METTL13, METTL24, METTL26, METTL3, MFSD12, MGAT4A, MGAT5, MGST1, MGST2, MGST3, MIA3, MICAL2, MICALL1, MICALL2, MICU1, MID1, MIF, MIOS, MIPEP, MIS18BP1, MITD1, MIX23, MKNK2, MKRN1, MLPH, MLST8, MME, MMP16, MOAP1, MOGS, MON1B, MPC2, MPHOSPH10, MPV17, MPZL1, MPZL2, MR1, MRFAP1, MRPL17, MRPL20, MRPL3, MRPL37, MRPL42, MRPL45, MRPL51, MRPL57, MRPS24, MRPS33, MRPS35, MRTO4, MS4A8, MSMB, MSMO1, MT1X, MT2A, MTA2, MTARC1, MTCH2, MTCL3, MTERF3, MTFR1, MTG1, MTHFD1, MTHFD1L, MTHFD2, MTHFR, MTIF2, MTIF3, MTMR6, MTOR, MTRR, MTSS2, MTX2, MYADM, MYB, MYBPC1, MYC, MYH10, MYH11, MYL6, MYL9, MYLK, MYO19, MYO1B, MYO1D, MYO1E, MYO5C, MYO6, MYOCD, MYOF, MYRIP, NAA60, NAALADL2, NAP1L1, NARS2, NAT9, NAV2, NAV3, NAXE, NBL1, NCAM1, NCEH1, NCKAP5, NDC1, NDNF, NDRG2, NDST1, NDUFB10, NDUFB5, NDUFB9, NDUFS6, NDUFV2, NECTIN3, NEDD4L, NEFH, NEK5, NELL2, NET1, NETO2, NEXN, NF1, NFIA, NFXL1, NHSL3, NIN, NIPAL3, NIPSNAP1, NLK, NOB1, NOC2L, NOL8, NOLC1, NONO, NOP56, NOP58, NOPCHAP1, NOS1, NOX4, NPAS2, NPEPPS, NPLOC4, NPY, NRDC, NRIP1, NRK, NRP1, NSD2, NSF, NSMCE1, NSUN5, NSUN6, NSUN7, NT5DC2, NTAQ1, NTF4, NTHL1, NTN4, NTRK3, NUCB2, NUDT4B, NUDT8, NUP205, NUP214, NUP88, NUP93, NUPR1, NWD1, NXPE4, OAS2, OAZ1, OCIAD2, OCLN, ODC1, ODF2, ODR4, OGDH, OGFRL1, OGN, OR51A7, OR51E1, OR51E2, OR51F1, OR51F2, OR51G1, OR51G2, OR51S1, OR51T1, OR52H1, OR52R1, ORM1, OSBP2, OTUB1, OTUD6B, P3H1, P4HA1, P4HB, PA2G4, PABPC1, PABPC3, PACS1, PAGE4, PAICS, PAK2, PAK3, PALLD, PANK3, PAPOLA, PAPSS1, PAQR6, PARD6G, PARM1, PATE1, PAWR, PBOV1, PBX2, PCBD1, PCDH7, PCDH9, PCDHB16, PCDHB5, PCGF1, PCM1, PCP4, PCSK6, PCTP, PDCD4, PDCD5, PDE11A, PDE1C, PDE3B, PDE4DIP, PDE7B, PDGFA, PDGFC, PDIA3, PDIA4, PDIA5, PDIA6, PDK1, PDK4, PDLIM1, PDLIM5, PDLIM7, PDS5A, PDSS2, PDZRN4, PEAK1, PELO, PER3, PEX10, PEX14, PEX26, PFKL, PGAP1, PGAP6, PGD, PGM3, PGM5, PGR, PGRMC1, PHAF1, PHB2, PHF12, PHF14, PHF8, PHKB, PI15, PI4KA, PIAS1, PICK1, PIEZO1, PIGM, PIGY, PIK3C2G, PIK3R1, PIK3R3, PILRB, PITPNA, PKN1, PLA1A, PLA2G12A, PLA2G7, PLAGL1, PLCD4, PLCH2, PLCL1, PLEKHA5, PLEKHB1, PLEKHH1, PLEKHH2, PLEKHS1, PLN, PLP2, PLPP1, PLPP3, PLPP5, PM20D2, PMEPA1, PMM2, PMPCA, PMPCB, PNKP, PNMA1, PNO1, PNP, PNPLA4, PODN, POLB, POLD2, POLE, POLG, POLN, POLR1B, POLR1F, POLR3E, POM121, POMGNT1, POMK, POSTN, PPA1, PPARGC1A, PPFIA2, PPIL2, PPM1H, PPM1L, PPP1CA, PPP1R12A, PPP1R14B, PPP1R15B, PPP1R1A, PPP1R1B, PPP1R21, PPP1R9A, PPP2CA, PPP2R1A, PPP2R1B, PPP2R2D, PPP3CA, PPP4C, PRAC1, PRDM5, PRDM8, PRDX4, PRELID3B, PREP, PRICKLE2, PRKAA1, PRKAA2, PRKCB, PRKCH, PRKCSH, PRKDC, PRKG1, PRMT1, PRMT6, PRMT9, PROK1, PRPS1, PRPSAP1, PRR15L, PRR16, PRRT2, PRSS50, PRSS8, PSD3, PSMA6, PSMA7, PSMB3, PSMB6, PSMB7, PSMC2, PSMD13, PSMD3, PSMD8, PSME4, PSMG4, PSTPIP2, PTBP1, PTCH2, PTDSS1, PTGDS, PTGS1, PTN, PTP4A3, PTPN13, PTPN18, PTPRJ, PTPRM, PTPRN2, PTPRT, PTRH2, PTS, PTTG1, PUF60, PUM3, PUS7, PXDN, PYGM, PYROXD2, QRICH1, QSOX2, RAB11A, RAB11FIP2, RAB17, RAB18, RAB25, RAB26, RAB34, RAB35, RAB39B, RAB3B, RAB3D, RAB5B, RABEP1, RAD21, RAD23B, RALBP1, RALGAPA2, RAN, RANBP2, RAP1GAP, RAP1GAP2, RAPGEF5, RARB, RASA4, RASD1, RASGRF2, RASSF2, RB1CC1, RBFOX2, RBFOX3, RBM15, RBM4, RBM47, RBMS3, RBP1, RBPMS, RBPMS2, RC3H2, RCC2, RCL1, RCOR3, RELN, REPIN1, REPS2, RER1, RESF1, REXO2, RGPD3, RGS10, RGS7BP, RHOJ, RHPN2, RILP, RIMS1, RIMS2, RIOK1, RIPK2, RIPOR2, RLF, RMDN2, RMI1, RMND5A, RND3, RNF103, RNF138, RNF144A, RNF180, RNF217, RNF44, ROBO1, ROM1, ROMO1, ROR2, RORB, RORC, RPA2, RPAIN, RPIA, RPL13A, RPL17, RPL22L1, RPL24, RPL27, RPL27A, RPL30, RPL32, RPL36A, RPL37, RPL6, RPL7, RPL7A, RPL9, RPLP0, RPN1, RPN2, RPS13, RPS14, RPS26, RPS27, RPS28, RPS29, RPS3A, RPS4X, RPS4Y1, RPS6, RPS6KA3, RPS6KA6, RPS6KC1, RPS7, RPSA, RPUSD4, RRP12, RRS1, RSL1D1, RTCB, RTL8C, RTN1, RTRAF, RUNDC1, RUNX2, RUVBL1, RXYLT1, S100A16, S100A6, SACK1A, SACK1B, SAMD11, SAMD13, SAMD5, SAT1, SCAF11, SCAND3, SCCPDH, SCGB1A1, SCN7A, SCO2, SCPEP1, SCRN1, SDF4, SDHA, SDK1, SEC11C, SEC16A, SEC23B, SEC23IP, SEC24A, SEC24D, SEC61A1, SEC61G, SECISBP2, SEL1L, SEL1L3, SELENOS, SEMA3D, SEMA3E, SEMA6D, SERGEF, SERINC2, SERINC5, SERP1, SERP2, SERPINA11, SERPINB1, SERPINB11, SERPINB5, SERPINF1, SERTAD4, SET, SETD7, SFRP4, SFXN2, SFXN4, SGCB, SGMS1, SH3RF1, SHANK2, SIM2, SIPA1L3, SKAP2, SKIC3, SLC10A5, SLC10A7, SLC12A2, SLC12A7, SLC14A1, SLC18A2, SLC19A2, SLC22A17, SLC22A23, SLC25A13, SLC25A29, SLC25A3, SLC25A32, SLC25A33, SLC25A39, SLC25A6, SLC26A1, SLC26A2, SLC2A5, SLC30A7, SLC31A1, SLC33A1, SLC33A2, SLC35B1, SLC35E1, SLC35F5, SLC37A3, SLC38A11, SLC39A6, SLC39A7, SLC39A9, SLC43A1, SLC44A5, SLC45A2, SLC4A4, SLC51B, SLC71A2, SLC7A1, SLC8A1, SLC9A2, SLC9B2, SLIRP, SLIT1, SLIT2, SLITRK6, SMAD3, SMAP2, SMARCA4, SMARCC1, SMDT1, SMG5, SMOC1, SMPD4, SMPDL3B, SMR3B, SMS, SMTN, SMURF2, SMYD2, SMYD3, SNAI2, SNAP25, SNCG, SND1, SNRNP40, SNUPN, SNX10, SNX5, SORBS1, SOX2, SOX4, SPARCL1, SPART, SPAST, SPATA13, SPCS3, SPDEF, SPG11, SPG21, SPICE1, SPIDR, SPINT1, SPOCK1, SPOCK3, SPON1, SPON2, SPOPL, SPP1, SPRY2, SPTBN2, SPTBN5, SPTLC3, SRCAP, SRM, SRP72, SRP9, SRPRB, SRPX, SRSF6, SS18L2, SSBP1, SSBP2, SSR1, SSR2, SSR3, SSR4, ST14, STAC, STAP2, STARD3NL, STARD4, STEAP1, STEAP2, STEAP4, STK33, STOM, STOML2, STRIP1, STRN, STX19, SUDS3, SURF4, SUSD4, SVIL, SYAP1, SYBU, SYNE1, SYNE4, SYNGR2, SYNJ2, SYNM, SYNPO2, SYTL2, SYVN1, TAB3, TACC1, TACSTD2, TAF1D, TAF5L, TAGLN, TALDO1, TANC1, TARBP1, TARP, TARS1, TASOR2, TATDN1, TBC1D15, TBC1D30, TBC1D3B, TBC1D3C, TBC1D3G, TBC1D3H, TBC1D4, TBC1D8, TBCCD1, TBCE, TBL1X, TC2N, TCEAL2, TCF21, TCIM, TCP1, TCTN3, TDRD1, TDRKH, TEC, TENM1, TENT4B, TFB2M, TGFB1I1, TGFB2, TGFB3, TGM2, TGM4, THAP12, THBS4, THOC1, THOC2, TIAM2, TIMM13, TIMM9, TIMP3, TINF2, TJP1, TKT, TLCD1, TLE1, TLE3, TLN1, TLR3, TM4SF1, TMA16, TMC4, TMC5, TMED3, TMED4, TMEFF2, TMEM134, TMEM135, TMEM144, TMEM165, TMEM178A, TMEM181, TMEM183A, TMEM190, TMEM205, TMEM209, TMEM219, TMEM229A, TMEM237, TMEM248, TMEM252, TMEM263, TMEM45B, TMEM50A, TMEM69, TMEM87A, TMEM87B, TMLHE, TMSB10, TMSB15A, TMTC4, TMX2, TNC, TNFSF10, TNS1, TNS3, TNS4, TOM1L2, TOMM20, TOMM34, TOP1, TOP2A, TOR1AIP1, TOR1B, TP53INP1, TP63, TPD52, TPI1, TPM1, TPM2, TPMT, TPSAB1, TRAF4, TRAF7, TRAP1, TRAPPC5, TRAPPC8, TRERF1, TRHDE, TRIB1, TRIM22, TRIM26, TRIM29, TRIM33, TRIM36, TRIM68, TRIM72, TRIO, TRMT44, TRO, TRPC1, TRPC4, TRPM4, TRPM8, TRPS1, TRPT1, TRUB1, TRUB2, TSC22D3, TSFM, TSHZ3, TSPAN1, TSPAN13, TSPYL2, TTC22, TTC3, TTC6, TUBB, TUBB2A, TUBGCP4, TUFM, TUFT1, TUT7, TWIST1, TXN, TXNDC11, TXNL4A, UAP1, UBA1, UBA52, UBAP2, UBE2D2, UBE2E3, UBE2G1, UBE2H, UBE2Q1, UBE2R2, UBE2Z, UBR4, UBR5, UFC1, UFD1, UGDH, UPK1A, UQCRH, UQCRQ, USP17L2, USP3, USP39, USP51, USP9Y, UTP6, UTRN, VCAN, VCL, VCP, VEGFA, VEZT, VGLL3, VKORC1L1, VMP1, VPS13B, VPS26B, VPS37A, VPS8, VSNL1, VSTM2L, VWA5A, WASF3, WASHC2A, WASHC2C, WDR12, WDR3, WDR37, WDR45B, WDR55, WDR6, WDR75, WFDC1, WFDC2, WIF1, WIPI1, WSB2, WWC1, WWP2, XAB2, XBP1, XPO5, XPO6, XPOT, XRN2, XYLB, YARS1, YES1, YPEL1, YPEL2, YTHDF1, YWHAE, YWHAG, ZBED4, ZBTB4, ZBTB41, ZCRB1, ZDHHC18, ZDHHC23, ZDHHC9, ZEB2, ZER1, ZFAND1, ZFP36L1, ZFP36L2, ZKSCAN1, ZMIZ1, ZMIZ2, ZMPSTE24, ZMYND8, ZNF121, ZNF124, ZNF146, ZNF217, ZNF229, ZNF233, ZNF239, ZNF260, ZNF276, ZNF3, ZNF30, ZNF334, ZNF350, ZNF385B, ZNF432, ZNF44, ZNF460, ZNF483, ZNF524, ZNF532, ZNF543, ZNF544, ZNF577, ZNF581, ZNF610, ZNF613, ZNF614, ZNF615, ZNF627, ZNF649, ZNF652, ZNF66, ZNF660, ZNF664, ZNF676, ZNF7, ZNF711, ZNF737, ZNF75A, ZNF777, ZNF799, ZNF804A, ZNG1A, ZSCAN16, ZSCAN2, ZSCAN32
